Gene lists read by software from the paper's tables and supplementary files (Rummagene). Names were converted to human gene symbols, whatever the organism studied; row order is not kept.

Genes (7): C2 C3 C5 C6 ELP1 MASP1 MASP2
Column: v1.xml-Table_1-Main_Target

Paper: PMC5404743
